Paper: PMC3176834
Gene lists read by software from the paper's tables and supplementary files (Rummagene). Names were converted to human gene symbols, whatever the organism studied; row order is not kept.

Column: supp_msr127_SupplementaryFile2.xls-Sheet1-Unnamed_1
Caption: Supplementary Data
Genes (297): MOXD1, RPS9, SIK3, KIF3A, F7, AXIN1, DONSON, BRWD1, AVPR2, LAGE3, STAG2, EIF6, MDFI, OOEP, DNASE1L1, GTPBP10, PTPA, CGN, DOLK, IFNAR1, WDR76, MDFIC, BCL11B, AFG1L, DOLPP1, GDF5, TFPT, ATP5PO, SHROOM1, NAA10, GDI1, EMD, ELL3, SLC2A13, GRM8, STK11IP, TSEN34, VPS72, CAV1, SPAG4, BPIFC, PDLIM4, IKBKG, HOXA3, PRR14L, CDK14, KATNAL1, LENG8, POGZ, NFS1, TTYH1, MBOAT7, IGF2, ACSL6, PRICKLE4, FAM3A, NME4, ZPR1, NR2E1, CCN2, SERPINB13, SH3BGR, ERGIC3, SPEG, YWHAH, CRAT, URB1, F8, SPP2, ROMO1, ASZ1, PISD, RPL10, FGF1, HOXA1, LSP1, HMGN1, SELENBP1, APOA1, DES, KCNQ5, FLNA, MPG, SACK1C, SLC4A3, LENG1, CKMT1B, CGAS, SLC5A1, IFNGR2, TNNT3, IRF1, ZNF687, SYNJ1, FRMD5, PSMD4, SF1, SEC63, SLC22A5, ITSN1, EVX1, HOXA5, HOXA7, DDX18, PRPF31, RBM39, HOXA10, INHA, HYPK, SERINC4, LCA5L, POLR3K, OSTM1, PLXNA3, P4HA2, DECR2, CRYZL1, CAPZA2, CDC42BPG, ARHGDIG, EXT1, STEAP2, GMPPA, MTO1, NTM, L1CAM, FAM234A, NDUFA3, PDIA2, TNNI2, CEP250, CAV2, TMEM50B, RBM12, EHD1, CFAP69, MIER3, TES, USP49, SLC22A12, HOXA9, RAD50, PAXBP1, ZNF800, SYT8, OLIG2, UQCC1, THOC2, NRXN2, MTCP1, TH, HOXA4, PSMB4, SERPINB7, ST7, CTSD, SH3GLB2, IRAK1, HS3ST4, CSF2, MROH2A, MCF2L, HOXA11, GDF9, TRIM34, PIP5K1A, TEX28, PCDH15, CTTNBP2, TRPM8, SNX27, BUD13, RHBDF1, MPP1, ARHGAP26, FUNDC2, CLDN12, LEAP2, ATP6AP1, FAM50A, SON, CHPF, PGC, EIF4ENIF1, SYN3, SNRNP25, PHYHD1, MAP4K2, CDC42EP5, PPIP5K1, FOXP4, NUP188, WNT2, RASGRP2, MIGA2, CCDC93, CFAP298, CMC4, AFF4, STRC, TKTL1, FRS3, RTCB, F10, PYGM, IL13, LUC7L, MAP1A, GET1, DEPDC5, EEF1A1, TSPAN32, TOMM6, DRG1, RENBP, SLC10A3, FBXO7, APOC3, MAP3K1, HOXA6, HCFC1, SLC22A4, GCC1, DDX43, LENG9, SERPINB8, MET, DKC1, ARHGAP4, BRCC3, IFNAR2, UQCRQ, EPCIP, TP53BP1, MEN1, FZD1, OSCAR, SETD3, IL5, ATP11A, G6PD, ASIC4, IER5L, MRPL23, XIAP, UBL4A, MFAP1, GAB3, TRIM6, RAB11FIP3, CPNE1, PI4KB, SNX3, MMP24, APOA5, ATG2A, PSMG1, CNOT3, TUFT1, CATSPER2, APOA4, ARF5, FSCN3, TIMP3, STEAP1, SOWAHA, MRPL28, MECP2, TMC4, CFTR, NPRL3, RGS11, LRRK2, SERPINB2, PDIA3, OLIG1, ENPP1, FOXP2, HOXA13, SFI1, EVA1C, ASCL2, HJURP, PGAP6, OPN1MW2, OBSL1, IL4, IL10RB, TMEM198, CDH2, SERF2, DNAJC28, IL3, GART, SAMD12, RFX5, HOXA2

Column: supp_msr127_SupplementaryFile2.xls-Sheet_3-Association_of_human_and_mouse_specific_alternatively_spliced_exons_with_transposable_elements
Caption: Supplementary Data
Genes (162): FAM3A, CFTR, ATP5PO, CPNE1, GRM8, SEC63, TNNI2, SNX27, CAV1, IL10RB, SNX3, DKC1, SPAG4, SERF2, GDI1, TTYH1, MDFIC, WDR76, RENBP, TEX28, TFPT, CDH2, MPG, CHPF, EIF4ENIF1, STEAP2, FRS3, DEPDC5, SH3BGR, IFNAR2, IKBKG, EPCIP, MTO1, PGC, TSEN34, PDIA3, UQCC1, PRICKLE4, NR2E1, VPS72, APOC3, CTSD, NDUFA3, EMD, SON, SFI1, TRPM8, CRYZL1, THOC2, EHD1, PCDH15, ATP6AP1, PSMD4, RPL10, LENG8, MET, PRR14L, TH, TP53BP1, POGZ, DOLPP1, F10, CEP250, NRXN2, PHYHD1, CAPZA2, SETD3, ARHGDIG, ATP11A, ERGIC3, NFS1, DECR2, IL5, SERPINB13, FOXP4, ARHGAP26, ROMO1, NUP188, ZNF687, TUFT1, SYT8, GET1, TMC4, MPP1, EXT1, MCF2L, SPEG, GMPPA, CFAP298, DRG1, SH3GLB2, RAB11FIP3, SNRNP25, BRCC3, OSCAR, RFX5, TMEM50B, SERINC4, G6PD, FOXP2, STAG2, FRMD5, TFEB, F8, FGF1, SLC22A4, YWHAH, ST7, AFG1L, MIER3, ELL3, OPN1MW2, HMGN1, IGF2, ACSL6, SELENBP1, PPIP5K1, TSPAN32, RASGRP2, GAB3, TKTL1, PIP5K1A, SLC4A3, MOXD1, MRPL28, FUNDC2, RHBDF1, GART, CCDC93, KCNQ5, CTTNBP2, UBL4A, SF1, LRRK2, DNAJC28, IRF1, GTPBP10, RAD50, IFNGR2, PTPA, ITSN1, F7, EVA1C, OOEP, NME4, SIK3, STK11IP, ZPR1, UQCRQ, MRPL23, CGAS, ARHGAP4, FAM234A, CNOT3, MIGA2, IRAK1, P4HA2, CRAT, PAXBP1, STRC, SLC22A5, AXIN1

Column: supp_msr127_SupplementaryFile2.xls-Sheet_4-The_genomic_similarity_between_alternative_splicing_events_conserved_in_human_and_mouse
Caption: Supplementary Data
Genes (92): SPEG, DKC1, RBM39, FOXP2, MET, SLC4A3, FLNA, ATP11A, PHYHD1, GART, CAV1, OBSL1, SETD3, FBXO7, PRPF31, TNNT3, GTPBP10, POGZ, SIK3, TUFT1, NPRL3, SHROOM1, MCF2L, SH3GLB2, IRAK1, MAP1A, AFF4, ACSL6, PSMD4, PPIP5K1, TFPT, THOC2, RPL10, ST7, BCL11B, MECP2, CKMT1B, BRWD1, EIF4ENIF1, SON, LUC7L, DOLPP1, HCFC1, ATG2A, EVA1C, DEPDC5, KIF3A, TTYH1, NRXN2, ERGIC3, HOXA9, PISD, FRMD5, RAB11FIP3, CRAT, SNX27, RHBDF1, CEP250, SLC22A12, USP49, STAG2, PIP5K1A, NUP188, CDK14, RFX5, SYNJ1, PTPA, CTTNBP2, PAXBP1, PCDH15, SF1, CNOT3, RPS9, SERF2, P4HA2, IKBKG, NTM, NAA10, HOXA1, GRM8, PI4KB, MAP4K2, ENPP1, AXIN1, FOXP4, MIER3, HOXA10, RASGRP2, ARHGAP26, ITSN1, ATP5PO, TP53BP1

Column: supp_msr127_SupplementaryFile2.xls-Sheet_5-Alternative_splicing_events_supported_in_non-mammals
Caption: Supplementary Data
Genes (31): ST7, NPRL3, SYNJ1, RHBDF1, PAXBP1, DEPDC5, LUC7L, FOXP2, P4HA2, GART, RPL10, SH3GLB2, MCF2L, ERGIC3, DOLPP1, CDK14, SF1, PI4KB, ITSN1, SPEG, PPIP5K1, ACSL6, PCDH15, FLNA, TNNT3, SON, CTTNBP2, RBM39, NRXN2, CAV1, MAP1A
